Paper: PMC9410607
Gene lists read by software from the paper's tables and supplementary files (Rummagene). Names were converted to human gene symbols, whatever the organism studied; row order is not kept.

Column: medi-101-e30221.nxml--Gene_symbol
Caption: 6 nodes and 15 edges was selected (Fig. 7A). These 6 hub genes (Table **3**)  Hub genes in protein-protein interaction networkCXCR4CXCR2CXCL11NMUBDKRB1C3
Genes (6): CXCR4, C3, BDKRB1, CXCL11, NMU, CXCR2
